Source: Rummagene, which extracts columns of genes from supplementary tables. Genes are given as human symbols even where the study used another organism, and not in the table's order.

Genes (34): TOP2A PRKD3 H3C2 TENT5C KIR2DL2 H3C7 CD3D TPX2 TIMM23 KLRF1 FGFBP2 GZMB CCNA2 FAR2 STX11 RAB30 MKI67 SH2D1B CXCL8 FOLR3 HLA-DMA NCR1 PADI2 KPNA2 IL3RA CST7 SLC7A5 ZFP57 GNLY IFNG CTLA4 GZMA FCRL3 HRH4
Column: v1.xml-Table_1-GENESYMBOL

Paper: PMC4380504
